Source: Rummagene, which extracts columns of genes from supplementary tables. Genes are given as human symbols even where the study used another organism, and not in the table's order.

Genes (64): ADH1A, ADORA2A, AGT, AHCTF1, ALOX12, ART1, ATP1A2, BCL2, C4BPA, CCL3, CCL5, CCND1, CCR7, CD209, CD80, CD86, CDX1, CFLAR, CLDN2, COL1A2, CSF3, CX3CL1, CXCR6, CYP2E1, DMP1, DPYD, EBI3, EPO, ERBB2, FASLG, GNRH2, HPSE, IFI44L, IFNG, IL10, IL12B, IL1B, IL2RA, IRF2, LBP, LIPG, MAP4K1, MMP9, NOS1, NOS2, NOX1, OPRM1, PAX8, PDE7A, PDYN, PGR, PTPN13, PYCARD, SAA1, SAA2, SCNN1A, SELP, SNAI1, STAT5A, TERT, TFPI2, TGM1, TNFRSF9, TREM1
Column: pone.0064231.s001.docx-0-Table_S1_Down-regulation_of_NF-κB_target_genes_in_DDRGK1_depleted_U2OS_cells_1
Caption: than two-fold after transfection with both DDRGK1 siRNA1 and DDRGK1 siRNA2 are listed in **Table S1**  The down-regulation of NF-κB target genes by DDRGK1 depletion in U2OS cells identified by microarray analysis. NF-κB target genes that were down-regulated by at least two-fold by both DDRGK1 siRNA1 and DDRGK1 siRNA2 were classified according to their biological functions. The gene ID designations were defined in accordance with the National Center for Biotechnology Information (NCBI) database. The ratios were calculated based on the value of Cy5 divided by the value of Cy3 for a given gene and are presented as the mean changes observed in the DDRGK1 siRNA1 and DDRGK1 siRNA2 transfection experiments.(DOCX)  Click here for additional data file

Paper: PMC3651127
